Paper: PMC3911888
Gene lists read by software from the paper's tables and supplementary files (Rummagene). Names were converted to human gene symbols, whatever the organism studied; row order is not kept.

Column: v1.xml-Table_1-Unnamed_1
Genes (6): BRAF, EGFR, ERBB2, HGF, MET, NQO1
